Gene lists read by software from the paper's tables and supplementary files (Rummagene). Names were converted to human gene symbols, whatever the organism studied; row order is not kept.

Genes (2470): AAK1, AASDHPPT, ABAT, ABCA1, ABCA9, ABCB11, ABCC1, ABCD2, ABCD3, ABHD10, ABHD13, ABHD3, ABI2, ABL2, ABRAXAS1, ABT1, ABTB3, ACADSB, ACE2, ACER3, ACHE, ACSL5, ACTC1, ACTMAP, ACTR10, ACTR1A, ACTR3, ACTR8, ACVR1C, ACVR2A, ACVR2B, ADAM12, ADAM28, ADAMDEC1, ADAMTS3, ADAMTS5, ADAMTS9, ADCY9, ADCYAP1, ADD3, ADGRF5, ADGRL2, ADH1B, ADI1, ADIPOQ, ADIPOR2, ADRB2, AEBP2, AFF1, AFF2, AFF3, AFF4, AGAP1, AGFG1, AGGF1, AGPAT5, AHNAK, AHR, AHRR, AIRIM, AK9, AKAP11, AKAP12, AKAP13, AKAP5, AKAP6, AKAP7, AKT2, AKT3, ALCAM, ALDH1A3, ALG10B, ALG2, AMACR, AMBRA1, AMER2, AMER3, AMFR, AMMECR1L, AMOTL1, AMOTL2, ANAPC13, ANGEL2, ANGPT1, ANGPTL1, ANGPTL3, ANK3, ANKFY1, ANKH, ANKMY2, ANKRD12, ANKRD13C, ANKRD27, ANKRD28, ANKRD44, ANKRD52, ANKRD6, ANLN, ANO3, ANO8, ANP32B, AOC2, AP1AR, AP1M1, AP1S2, AP4E1, AP4S1, AP5S1, APAF1, APLP2, APOC3, APOL6, APOO, APOOL, AQP4, ARF6, ARFGEF3, ARFIP2, ARGLU1, ARHGAP11A, ARHGAP18, ARHGAP19, ARHGAP20, ARHGAP26, ARHGAP28, ARHGAP29, ARHGAP5, ARHGAP6, ARHGDIA, ARHGEF1, ARHGEF10, ARHGEF12, ARHGEF17, ARHGEF26, ARHGEF3, ARHGEF6, ARID2, ARID4A, ARID4B, ARID5B, ARIH1, ARIH2, ARK2N, ARL1, ARL15, ARL2BP, ARL3, ARL5A, ARL6IP6, ARL8B, ARMC2, ARMH4, ARPP21, ARRDC3, ARSJ, ASAP1, ASB1, ASB13, ASB2, ASB5, ASCC3, ASF1A, ASH1L, ASPN, ASXL1, ASXL3, ATAD2B, ATCAY, ATF3, ATF7, ATG12, ATMIN, ATP11A, ATP11B, ATP11C, ATP13A3, ATP2A2, ATP2B1, ATP5F1B, ATP5PB, ATP6V1A, ATP7A, ATP8A1, ATPAF1, ATRN, ATRNL1, ATRX, ATXN1, ATXN7L1, AUTS2, AXIN2, B3GAT1, B3GLCT, B3GNT2, B4GALT6, BACH2, BAG4, BAG5, BAG6, BAP1, BASP1, BATF, BAZ2B, BBS12, BBS2, BCAP29, BCAT1, BCL11B, BCL2, BCL2L11, BCL9, BCLAF1, BCLAF3, BDKRB2, BDP1, BEND4, BET1, BEX4, BHLHE22, BHLHE41, BHMT, BICD2, BLCAP, BLOC1S6, BLTP3A, BLZF1, BMP7, BMPR1B, BNC2, BNIP3, BOLL, BPNT2, BPTF, BRMS1L, BRWD1, BTBD1, BTBD9, BTF3L4, BTN2A1, BTRC, C11orf58, C14orf39, C17orf58, C17orf75, C19orf12, C1GALT1, C1QTNF7, C1orf52, C21orf91, C22orf39, C2orf15, C2orf42, C5, C5orf15, C6orf120, C6orf47, C6orf62, CA13, CA2, CA3, CA5B, CAB39, CACHD1, CACNA1C, CACNA2D4, CACNB2, CACUL1, CALCR, CALD1, CALHM1, CALHM5, CALN1, CALU, CAMK2D, CAMSAP2, CAND1, CAPRIN1, CAPRIN2, CARF, CASD1, CASKIN1, CASP2, CASR, CAST, CASZ1, CAV1, CBL, CBLL2, CBX4, CCDC117, CCDC125, CCDC127, CCDC149, CCDC186, CCDC25, CCDC34, CCDC43, CCDC62, CCDC82, CCDC85A, CCDC91, CCDC93, CCER1, CCNA2, CCNE2, CCNG2, CCNJ, CCNJL, CCNL2, CCNT2, CCNYL1, CCR1, CCSAP, CCSER2, CCT4, CCT5, CD109, CD274, CD2AP, CD58, CD59, CD80, CD84, CD96, CDC14A, CDC14B, CDC25B, CDC42, CDC42EP3, CDC42SE1, CDCA4, CDCA7, CDCP1, CDH11, CDH17, CDH6, CDHR1, CDIN1, CDK12, CDK14, CDK16, CDK17, CDK19, CDK2, CDK5R1, CDKN1B, CDKN2AIP, CDKN2B, CDON, CDR2, CDR2L, CDT1, CDYL, CEBPD, CEBPG, CECR2, CELF2, CEP120, CEP20, CEP350, CEP41, CEP44, CEP55, CEP57L1, CEP68, CEP70, CERS6, CFAP47, CFAP97, CFHR5, CFL2, CFTR, CGGBP1, CHAC2, CHCHD3, CHD1, CHD6, CHD9, CHM, CHML, CHMP2B, CHMP5, CHN2, CHORDC1, CHRM2, CHRNA6, CHRNB2, CHST15, CHST2, CHST7, CHSY1, CHSY3, CILK1, CIT, CITED2, CKAP2L, CLASP1, CLASP2, CLCC1, CLCF1, CLCN4, CLCN6, CLDN18, CLEC4E, CLEC7A, CLIC4, CLINT1, CLIP1, CLIP2, CLN8, CLOCK, CLSPN, CLTC, CLVS1, CMIP, CNEP1R1, CNKSR3, CNN3, CNNM1, CNNM3, CNOT4, CNOT6, CNOT6L, CNOT7, CNR1, CNST, CNTD1, CNTFR, CNTN4, CNTNAP2, COA4, COL21A1, COL4A3, COL4A4, COL4A6, COL5A2, COL9A2, COMMD3, COMMD6, COMMD9, COPA, COPS8, COQ5, CORO1C, COX11, COX18, CPD, CPED1, CPM, CPOX, CPSF2, CPSF6, CPXCR1, CREB5, CREBBP, CREBL2, CREBZF, CREG1, CRH, CRHBP, CRK, CRKL, CRLF3, CROT, CRTAP, CRYZ, CRYZL1, CSMD1, CSMD3, CSNK1G3, CTBP2, CTDSPL2, CTNND1, CTNND2, CTSB, CTSC, CTSO, CTTNBP2NL, CUL3, CUL4A, CUTC, CWF19L2, CXCL8, CXCL9, CYBB, CYLD, CYP11B1, CYP19A1, CYP1B1, CYP3A4, CYP3A43, CYP4F2, CYP4V2, CYRIB, CYTH1, CYTH3, CYTH4, CYYR1, DAB2, DAB2IP, DACH1, DACT1, DAG1, DARS1, DAZL, DBR1, DBT, DCAF10, DCAF17, DCAF4L1, DCAF4L2, DCAF5, DCAF7, DCAF8, DCBLD2, DCDC2, DCLK1, DCLK2, DCLRE1B, DCP2, DCUN1D1, DCUN1D4, DCX, DDAH1, DDI1, DDIAS, DDIT4L, DDX1, DDX3X, DDX3Y, DDX46, DDX47, DDX53, DDX55, DDX6, DDX60, DEFB132, DENND5A, DENND6A, DENR, DERL1, DGAT2, DGKA, DGKE, DHX9, DIPK2A, DIRAS2, DIS3, DISC1, DIXDC1, DLC1, DLGAP2, DMAC2, DMD, DMRTB1, DMXL2, DNA2, DNAAF6, DNAH5, DNAI7, DNAJB12, DNAJB14, DNAJB5, DNAJB9, DNAJC15, DNAJC16, DNAJC21, DNAJC24, DNAJC25, DNAJC5, DNAJC8, DNAL1, DNM3, DNMT3A, DNMT3B, DOCK4, DOK5, DORIP1, DOT1L, DPH6, DPP8, DPY19L1, DR1, DROSHA, DRP2, DSC3, DSTYK, DTNA, DUS4L, DUSP1, DUSP19, DUSP23, DYNC1I1, DYRK2, DZANK1, DZIP1, E2F3, EDEM3, EDNRA, EEF2K, EEIG2, EFCAB13, EFCAB14, EFHC2, EFNA1, EFNB2, EGLN1, EGLN3, EGR1, EGR3, EHD1, EHD3, EID1, EID2B, EIF1AX, EIF2B1, EIF2B5, EIF2S1, EIF3J, EIF4E, EIF5A2, EIF5B, ELAC1, ELAVL2, ELAVL4, ELF2, ELK3, ELL, ELL2, ELMO2, ELMOD1, ELOVL2, ELOVL6, EML5, EMP1, ENAH, ENDOD1, ENDOG, ENKUR, ENOPH1, ENOX2, ENPP1, ENPP4, ENSA, ENTPD1, ENTPD3, ENTPD5, EP300, EP400, EPB41L4B, EPDR1, EPHA3, EPHA4, EPM2AIP1, EPN2, EPOR, EPS15, EPS8, EPS8L2, ERBB4, ERBIN, ERCC4, ERCC6L2, ERCC8, EREG, ERG, ERICH3, ERLIN1, ERMN, ERP44, ERRFI1, ESCO2, ESM1, ESRP1, ESRRG, ESYT2, ETF1, ETS1, ETS2, ETV5, ETV6, EVI2B, EVI5, EXOC5, EXOSC3, EXOSC6, F2RL2, F3, FADS1, FAM107B, FAM117B, FAM120C, FAM133A, FAM13C, FAM20B, FAM219A, FAM227B, FAM3B, FAM50B, FAM76B, FAM81A, FAM8A1, FAM91A1, FARP1, FAS, FASTKD3, FAT2, FAT3, FBLN5, FBN2, FBXL16, FBXL3, FBXO21, FBXO22, FBXO30, FBXO33, FBXO38, FBXO4, FBXW11, FBXW2, FBXW7, FCHO2, FCRL4, FECH, FERMT2, FERRY3, FEZ2, FGD1, FGD6, FGF23, FGF7, FGL2, FHAD1, FHIP2A, FHL1, FHOD1, FIBIN, FIGN, FIGNL1, FKBP1A, FKTN, FLI1, FLT4, FLVCR2, FMNL2, FMO2, FMR1, FN1, FNBP4, FNDC1, FNDC3B, FNTB, FOXF1, FOXF2, FOXK1, FOXN2, FOXN3, FOXO1, FOXP1, FPGT, FRAS1, FREM1, FRMD4A, FRMD4B, FRMD6, FRMD8, FRS2, FRYL, FSCN1, FSIP1, FSTL1, FUBP1, FUBP3, FUNDC1, FUT4, FUT9, FXR1, FXR2, FYB1, FYN, FYRD1, FYTTD1, FZD4, FZD5, FZD6, G2E3, G6PC1, G6PC2, GAA, GAB1, GABARAPL2, GABBR2, GABPA, GABRA4, GABRA6, GABRB3, GABRG1, GAL3ST1, GALNT10, GALNT2, GAN, GANC, GARRE1, GART, GAS2, GATA2, GATA4, GATA6, GBE1, GCFC2, GCNA, GCNT1, GCNT2, GDA, GDAP1, GDI2, GEM, GET1, GFAP, GFI1, GFM1, GGA3, GIGYF1, GIN1, GINS1, GIT2, GJA3, GJC1, GK5, GLCCI1, GLDN, GLE1, GLI3, GLIS2, GLRA2, GLRA3, GLRX, GLYR1, GM2A, GMFB, GNA13, GNAT1, GNB4, GNB5, GNG12, GNG2, GNPDA1, GOLGA1, GOLGA7, GOLGA8A, GOLM1, GOLM2, GOLPH3L, GOLT1B, GOPC, GORASP2, GOT1, GPATCH2L, GPATCH8, GPC5, GPM6A, GPN3, GPR107, GPR137C, GPR146, GPR158, GPR62, GPR84, GPR85, GPRASP1, GPRASP2, GPRC5B, GPRIN3, GRB10, GREB1, GREM1, GREM2, GRIN2A, GRK3, GRM1, GSE1, GSKIP, GSTA4, GSTM3, GTF2E1, GTF3C4, GTPBP10, GUCY1A1, GXYLT1, GYS2, GZF1, H2AJ, HACD1, HAL, HAPSTR1, HAUS3, HBS1L, HCCS, HDAC4, HDHD2, HECTD2, HELZ, HERC2, HERC3, HERC4, HIC2, HIF1AN, HIPK1, HIPK2, HK2, HLA-DPA1, HLCS, HLF, HM13, HMBOX1, HMGB1, HMGB3, HMGCLL1, HMOX1, HNF1B, HNF4G, HNRNPA3, HNRNPD, HNRNPH1, HNRNPH2, HNRNPH3, HNRNPU, HOOK1, HOXA1, HOXA5, HPF1, HPS5, HS2ST1, HS3ST1, HS3ST3A1, HS6ST2, HSDL1, HSF5, HSPA12A, HSPA13, HSPA9, HTR1D, HTR1F, HTR2B, HTR2C, HUNK, HYOU1, HYPK, IAH1, IARS2, IBTK, ICA1L, ID2, IDH1, IDS, IER3IP1, IER5, IFI44L, IFIT2, IFIT5, IFNA2, IFNAR1, IFNGR2, IFRD2, IFT70A, IGDCC4, IGF1, IGF2BP1, IGF2BP3, IGF2R, IGSF1, IGSF11, IGSF3, IKBKB, IKZF2, IL17F, IL24, IL33, ILDR1, IMMP2L, IMPG1, ING2, ING5, INTS6, INTS6L, INTS7, INTS8, IP6K1, IPCEF1, IPO8, IPO9, IQGAP1, IRAG1, IRF4, IRS1, IRS2, IRX5, ISOC1, ITGA10, ITGA4, ITGAV, ITGB3, ITIH6, ITM2B, ITPR1, ITPR2, ITPRID2, ITSN2, IVL, IYD, JADE1, JAG2, JAM3, JAZF1, JKAMP, JMJD6, JUN, KANK1, KANSL2, KAT2B, KATNAL1, KBTBD11, KBTBD6, KCMF1, KCNA1, KCNA3, KCNC1, KCND2, KCNE1, KCNE3, KCNJ13, KCNJ15, KCNJ16, KCNJ2, KCNK2, KCNMA1, KCNMB1, KCTD12, KCTD15, KCTD2, KCTD5, KDM1B, KDM3B, KDM4A, KDM4D, KDM7A, KDR, KDSR, KHDC4, KHDRBS1, KHDRBS2, KIAA0319, KIAA0825, KIAA1549L, KIF11, KIF16B, KIF21B, KITLG, KL, KLF10, KLF11, KLF12, KLF13, KLF17, KLF3, KLF4, KLF9, KLHDC1, KLHL12, KLHL14, KLHL24, KLHL28, KLHL31, KLHL42, KLHL9, KLK7, KMO, KMT2E, KPNA6, KRABD4, KRAS, KRR1, KRT77, KRT80, KRTAP3-2, KSR1, KYNU, L3MBTL3, LACC1, LAMC1, LAMP2, LARP4, LATS1, LATS2, LBR, LCA5, LCLAT1, LCP1, LDB3, LDLRAD4, LEMD3, LEPR, LEPROTL1, LFNG, LHFPL2, LHFPL3, LHFPL6, LHX9, LIMA1, LIMCH1, LIMK1, LIMS1, LIN28B, LIN54, LIN7B, LIN7C, LMBR1, LMBRD1, LMO7, LNPK, LONRF2, LOX, LPCAT2, LPGAT1, LPIN2, LRAT, LRCH2, LRP1, LRP11, LRP1B, LRP2BP, LRP4, LRPAP1, LRRC15, LRRC17, LRRC19, LRRC40, LRRC58, LRRC8A, LRRK2, LRRTM4, LTN1, LUC7L3, LY6K, LY75, LYN, LYPD6, LYPLA2, LYRM2, LYSMD3, LYSMD4, M6PR, MAB21L1, MAB21L3, MACIR, MAF, MAFG, MAGEB18, MAGEC2, MAGOH, MAGT1, MAK, MAL2, MALT1, MAMDC2, MAML1, MAMLD1, MAP10, MAP1LC3B, MAP2, MAP2K5, MAP3K1, MAP3K5, MAP3K8, MAP4K3, MAP4K4, MAP4K5, MAP9, MAPK1IP1L, MAPK7, MAPK9, MAPRE1, MARCHF7, MARCKS, MARCKSL1, MARF1, MATCAP2, MATN3, MATR3, MBD5, MBIP, MBL2, MBNL1, MBNL2, MBOAT2, MBP, MC2R, MCC, MCFD2, MCHR2, MCM10, MCM8, MDGA2, ME1, MED1, MED13, MED20, MED29, MEF2D, MEGF10, MEGF11, MEGF9, MEST, METTL8, MEX3B, MEX3C, MEX3D, MFAP5, MFHAS1, MGAT2, MGAT3, MGAT4A, MGME1, MIB1, MID1, MIEF1, MIER1, MIER3, MIMS1, MINAR1, MIP, MITF, MKI67, MKLN1, MKNK2, MKRN1, MLLT10, MLLT11, MMAA, MMD, MMD2, MME, MMGT1, MMP16, MMP19, MOB1B, MOB4, MOCS2, MON2, MORC3, MOSPD2, MPC1, MPDZ, MPEG1, MPP4, MPP7, MPPED1, MPRIP, MRAP2, MRAS, MRE11, MREG, MRO, MRPL19, MRPL22, MRPL42, MRPS25, MRPS35, MRTFB, MS4A2, MSANTD2, MSI2, MSL2, MSN, MSR1, MSTN, MTAP, MTARC2, MTCP1, MTDH, MTERF3, MTF2, MTHFR, MTM1, MTMR1, MTMR12, MTMR6, MTMR9, MTSS2, MTUS1, MTX3, MUCL3, MUL1, MXD1, MXD3, MXD4, MXI1, MYB, MYC, MYCN, MYCT1, MYD88, MYEOV, MYLIP, MYLK, MYO5A, MYO5B, MYOF, MYOZ2, MYT1, NAA16, NAALADL2, NAB1, NABP2, NADK2, NALCN, NAMPT, NANOS1, NAP1L2, NAP1L5, NAPB, NBN, NCAM1, NCK2, NCKAP1, NCOA1, NCOA2, NCOA3, NCOA7, NCOR2, NCS1, NDN, NDNF, NDST1, NDUFS1, NDUFS4, NECAB1, NECTIN1, NEDD1, NEDD4, NEDD8, NEGR1, NEMP1, NEO1, NF1, NFAT5, NFATC2IP, NFIA, NFKBIZ, NFYA, NGEF, NGRN, NHERF1, NIBAN1, NIN, NIP7, NIPA1, NIPSNAP3B, NKD1, NKX3-2, NLE1, NLGN4X, NLGN4Y, NLRC3, NLRP11, NMD3, NME9, NMNAT2, NOAZFP, NOC3L, NOD1, NOG, NOL12, NOTCH1, NOVA1, NPAP1, NPAT, NPC1, NPHP1, NPNT, NPR3, NPTX1, NPY1R, NPY2R, NR2C1, NR2C2, NR3C1, NR5A2, NRBF2, NRBP1, NRF1, NRIP1, NRK, NRP2, NRXN1, NSD2, NSL1, NSMCE3, NT5DC1, NTAQ1, NTF3, NTRK2, NUBPL, NUDT11, NUDT12, NUDT19, NUDT21, NUDT4, NUFIP2, NUMB, NUP153, NUP35, NUP43, NUP58, NUP62CL, NXPH1, NYAP1, NYAP2, OCIAD1, OGA, OGFOD1, OGN, OLA1, OLFML2A, OLIG3, ONECUT2, OR51E2, ORMDL3, OSBPL11, OSBPL8, OSGEPL1, OSGIN2, OSMR, OSR1, OSTM1, OTUD4, OTUD6B, OTUD7B, OTULIN, OXCT1, OXGR1, OXNAD1, OXR1, P2RY1, PABPC4L, PAG1, PAH, PAIP2, PAK2, PAK5, PAK6, PALD1, PALM2AKAP2, PALS1, PAN3, PAPOLA, PAPOLB, PAPOLG, PAPPA, PAQR5, PARD6B, PARM1, PARP1, PARP14, PATJ, PATZ1, PBX3, PCDH10, PCDH11X, PCDH11Y, PCDH19, PCDH8, PCDHB14, PCDHB16, PCDHB5, PCDHGA11, PCLAF, PCM1, PCMTD1, PCNP, PCNX1, PCSK1, PCSK2, PCYOX1, PDC, PDCD10, PDCD4, PDE4B, PDE5A, PDE7B, PDE8B, PDIA3, PDIK1L, PDLIM5, PDPK1, PDS5B, PEAK1, PELI2, PENK, PEX2, PFDN4, PGM2L1, PGM5, PHACTR2, PHACTR3, PHAX, PHC3, PHF20L1, PHF21A, PHF6, PHKB, PHLDA1, PHOSPHO1, PHTF2, PI15, PI4K2A, PI4K2B, PI4KB, PIEZO2, PIGM, PIGX, PIK3R3, PIKFYVE, PIN1, PIP4K2A, PIP4K2B, PIP4K2C, PIP4P1, PISD, PITPNA, PITPNM3, PJA2, PKD1, PKD2, PKHD1, PKHD1L1, PLA2G5, PLAA, PLAG1, PLCG1, PLCL1, PLCXD3, PLEKHA2, PLEKHA6, PLEKHG4B, PLEKHH1, PLEKHS1, PLIN3, PLK2, PLOD2, PLPP3, PLPP6, PLPPR4, PLPPR5, PLS1, PLS3, PLXNA2, PLXNA4, PM20D2, PMAIP1, PMM1, PMP22, PMPCB, PNMA2, PNMA8A, PNRC2, POF1B, POGLUT2, POGLUT3, POLH, POLK, POLR1B, POLR1D, POLR1F, POU5F2, PPARA, PPARGC1A, PPAT, PPFIA1, PPFIBP1, PPIL4, PPIP5K2, PPM1B, PPM1E, PPM1F, PPM1H, PPM1K, PPP1CB, PPP1R10, PPP1R12B, PPP1R16B, PPP1R2, PPP1R3D, PPP1R8, PPP1R9A, PPP1R9B, PPP2CA, PPP2R1B, PPP2R2C, PPP2R3A, PPP4R2, PPTC7, PPWD1, PRDM1, PRDM15, PRDM16, PRDX2, PRDX3, PRKAA2, PRKAB1, PRKAB2, PRKACB, PRKAG2, PRKAR1A, PRKAR2B, PRKCA, PRKCH, PRKCI, PRKCQ, PRKD3, PRKDC, PRKG2, PRKN, PRMT6, PROK2, PROM1, PROSER2, PRP4K, PRPF38A, PRPF38B, PRR3, PRRC2C, PRUNE2, PSAT1, PSD3, PSIP1, PSME4, PSMF1, PSPH, PSTPIP2, PTAR1, PTBP1, PTBP2, PTCH1, PTCHD1, PTEN, PTGER2, PTGER3, PTGER4, PTGFR, PTHLH, PTP4A1, PTPN11, PTPN12, PTPN13, PTPN2, PTPN21, PTPN22, PTPRZ1, PTS, PUM2, PURB, PYHIN1, QKI, R3HDM2, R3HDML, RAB11FIP2, RAB11FIP5, RAB15, RAB18, RAB1A, RAB21, RAB22A, RAB23, RAB27A, RAB31, RAB33B, RAB39B, RAB5A, RAB7A, RAB8B, RABIF, RAC1, RAD18, RAD50, RAD51B, RADX, RAG1, RALB, RALGAPA1, RALGAPB, RALGPS1, RALYL, RANBP10, RANBP6, RANBP9, RAP2A, RAP2B, RAP2C, RAPGEF1, RAPGEF2, RASA3, RASGEF1B, RASGRP1, RASSF6, RAVER2, RBAK, RBBP9, RBFOX1, RBFOX2, RBM12B, RBM27, RBM33, RBM47, RBM8A, RBMXL2, RBSN, RCBTB2, RDH10, RDX, RECK, REEP1, REEP5, RELCH, RELL1, RELN, RET, REV1, REV3L, RFC3, RFPL1, RFPL2, RFPL3, RFT1, RFTN1, RFTN2, RFWD3, RFX7, RFXAP, RGL1, RHOT1, RIMKLB, RIMS3, RIOX2, RIPK2, RIPK4, RIPPLY1, RIT1, RLF, RMI1, RMP64, RNASEL, RND3, RNF103, RNF13, RNF138, RNF139, RNF150, RNF169, RNF170, RNF19A, RNF2, RNF214, RNF24, RNF38, RNF39, RNF8, RNGTT, RNMT, RO60, ROCK2, ROR1, ROR2, RP2, RPAP2, RPL22L1, RPL28, RPRD1A, RPS23, RPS6KA2, RPS6KA3, RPS6KB1, RRAS2, RRM2B, RRP15, RSAD2, RSBN1, RSBN1L, RSRC2, RSU1, RTF1, RTKN2, RTL8C, RUBCNL, RUFY2, RUNX1, RWDD2A, RXRA, S100A7A, S100PBP, S1PR3, SACK1D, SACM1L, SAMD12, SAMD5, SAMD9, SASH1, SATB2, SAXO6, SBF1, SC5D, SCAF11, SCAMP1, SCARA3, SCD, SCHIP1, SCML1, SCML2, SCN1A, SCN2A, SCN3A, SCN3B, SCN9A, SCO1, SDC2, SEC62, SELENOK, SEMA3C, SEMA3F, SEMA5A, SEMA6D, SENP5, SENP6, SENP7, SERF2, SERINC1, SERPINH1, SERPINI1, SESN1, SESN2, SETBP1, SETD7, SETX, SF3A3, SGCB, SGCD, SGCE, SGIP1, SGTB, SH2D1B, SH3BGRL2, SH3BP5, SH3GL1, SH3PXD2A, SH3TC2, SHC1, SHC4, SHCBP1, SHE, SHISA2, SHOC1, SHOC2, SHOX2, SHPRH, SHROOM2, SHROOM4, SIAH1, SIKE1, SIN3B, SIRAL1, SIRPA, SIRPB1, SIRT1, SIX1, SKA2, SKA3, SLAIN1, SLAIN2, SLAMF8, SLC10A2, SLC10A7, SLC12A2, SLC12A5, SLC13A3, SLC14A1, SLC16A1, SLC16A14, SLC16A2, SLC16A7, SLC1A1, SLC1A2, SLC23A2, SLC24A4, SLC25A24, SLC25A27, SLC25A36, SLC25A37, SLC25A42, SLC25A44, SLC26A2, SLC26A4, SLC26A7, SLC2A10, SLC2A3, SLC30A5, SLC30A7, SLC31A1, SLC35A1, SLC35B4, SLC35E1, SLC35F1, SLC35F4, SLC35F5, SLC36A1, SLC38A2, SLC39A10, SLC39A14, SLC39A8, SLC39A9, SLC41A1, SLC4A4, SLC4A7, SLC5A12, SLC5A3, SLC5A5, SLC60A1, SLC6A1, SLC6A17, SLC6A6, SLC7A11, SLC8A3, SLC9A2, SLCO1C1, SLCO4C1, SLF2, SLFN12, SLIT1, SLITRK1, SLK, SLMAP, SLTM, SLU7, SMAD2, SMAD3, SMAD4, SMAD5, SMAD7, SMAD9, SMARCAD1, SMC1A, SMC6, SMIM11, SMPX, SMURF1, SMURF2, SMYD2, SNAI2, SNAP25, SNAPC1, SNRNP27, SNRPE, SNTB2, SNX1, SNX10, SNX16, SNX18, SNX29, SNX30, SOAT1, SOCS4, SOCS5, SOCS6, SORCS1, SORCS3, SORT1, SOS1, SOWAHA, SOWAHC, SOX1, SOX15, SOX2, SP1, SPART, SPAST, SPATA2, SPATS1, SPDYA, SPG11, SPICE1, SPIDR, SPIN1, SPIN4, SPON1, SPOPL, SPRED1, SPRING1, SPRTN, SPRYD4, SPTB, SPTBN1, SPTLC2, SPTLC3, SPTSSA, SPTSSB, SPTY2D1, SREK1IP1, SRF, SRGAP3, SRI, SRP72, SRRM4, SRSF1, SRSF12, SRSF2, SRSF6, SSR1, SSR3, ST3GAL2, ST3GAL5, ST6GALNAC3, ST6GALNAC5, ST7, ST8SIA2, ST8SIA3, STAC, STAM2, STARD13, STAT1, STC2, STEAP4, STK10, STK17A, STK25, STK38L, STK4, STS, STX16, STX1A, STX6, STYK1, SUGT1, SULF1, SUPT20H, SUPT4H1, SUPT7L, SURF1, SURF4, SUSD5, SUV39H2, SUZ12, SWAP70, SWT1, SYCP2L, SYDE1, SYNC, SYNJ1, SYNJ2BP, SYNRG, SYS1, SYT1, SYT11, SYT13, SYT15, SYVN1, TAB3, TACC1, TAF12, TAF1B, TAF4, TAF4B, TAF5L, TAF9, TAF9B, TAFA2, TAFA5, TAOK3, TAP2, TAPT1, TBC1D12, TBC1D13, TBC1D15, TBC1D22B, TBC1D25, TBC1D32, TBC1D8B, TBC1D9, TBK1, TBL1XR1, TBP, TBX18, TBX22, TBX4, TBX5, TC2N, TCAIM, TCF4, TCP1, TCP11L2, TDO2, TDP1, TEAD1, TEC, TEKT5, TENM1, TENT4B, TENT5C, TENT5D, TERF1, TERF2, TES, TESK2, TET1, TET2, TEX15, TFAP2A, TFE3, TFEC, TFIP11, TFPI, TGFBI, TGFBR1, THAP1, THAP2, THRB, THSD7A, THUMPD3, TIAL1, TIFA, TIGAR, TIMELESS, TIMM21, TIMP2, TIPARP, TIPRL, TJP1, TLL2, TLN1, TLN2, TLR4, TM2D2, TM7SF3, TMBIM4, TMCC1, TMED10, TMED7, TMEFF2, TMEM100, TMEM119, TMEM123, TMEM135, TMEM147, TMEM14A, TMEM154, TMEM165, TMEM167B, TMEM170A, TMEM178A, TMEM196, TMEM207, TMEM229B, TMEM237, TMEM242, TMEM245, TMEM25, TMEM33, TMEM39A, TMEM43, TMEM47, TMEM52B, TMEM67, TMEM68, TMEM70, TMF1, TMOD1, TMTC1, TMTC3, TMX1, TNFAIP1, TNFRSF10B, TNFRSF11B, TNFSF4, TNFSF8, TNKS, TNKS2, TNNI1, TNS3, TOB1, TOGARAM1, TOMM5, TOMM70, TOPORS, TOR1AIP1, TOX, TP53INP1, TPD52, TPD52L1, TPK1, TRA2B, TRAF6, TRAM1, TRAM1L1, TRANK1, TRAPPC10, TRAPPC14, TRAPPC6B, TRAPPC8, TRAT1, TREML4, TRHDE, TRIM22, TRIM23, TRIM33, TRIM4, TRIM44, TRIM52, TRIM56, TRIM62, TRIML1, TRIO, TRIP13, TRMT1L, TRMT5, TRMT9B, TRPA1, TRPC3, TRPS1, TSC1, TSC22D1, TSC22D2, TSHR, TSNAX, TSPAN12, TSPAN33, TSSK1B, TSTD2, TTBK2, TTC14, TTC3, TTC33, TTC5, TTF2, TUBB, TUBB2A, TUBB3, TULP3, TULP4, TUSC1, TXNDC15, TXNDC5, TYW5, UACA, UBA6, UBE2B, UBE2D1, UBE2G2, UBE2H, UBE2I, UBE2J1, UBE2K, UBE2N, UBE2R2, UBE2W, UBP1, UBQLN1, UBR1, UBTD2, UBXN4, UBXN8, UCHL5, UFL1, UFM1, UGT2A3, ULK2, UNC119B, UPK1B, USF3, USH1G, USH2A, USP15, USP25, USP28, USP31, USP33, USP43, USP46, USP47, USP53, USP6NL, USP9X, UTP3, UTY, UXS1, VAMP3, VAMP4, VANGL1, VANGL2, VAPA, VASH1, VASH2, VCPIP1, VEGFA, VEZF1, VEZT, VGLL2, VGLL3, VLDLR, VPS13C, VPS13D, VPS41, VTI1A, WAPL, WASF1, WASF3, WASHC4, WASHC5, WBP1, WBP1L, WBP2NL, WBP4, WDFY1, WDFY3, WDHD1, WDR26, WDR35, WDR45B, WDR72, WDR77, WDR82, WDR91, WIF1, WIPF1, WIPF3, WNT16, WNT4, WNT5A, WSB1, WWC2, WWC3, XG, XIAP, XKR4, XKR6, XPO4, XRCC2, XRN2, XTBD1, YAP1, YEATS4, YES1, YME1L1, YOD1, YPEL1, YPEL2, YWHAB, YWHAG, ZBTB14, ZBTB21, ZBTB24, ZBTB34, ZBTB38, ZBTB49, ZBTB5, ZBTB6, ZBTB8A, ZC3H12B, ZC3H12C, ZC3H13, ZC3H15, ZC3H4, ZC3H6, ZC4H2, ZCCHC10, ZCCHC14, ZCCHC24, ZDBF2, ZDHHC11, ZDHHC17, ZDHHC18, ZEB1, ZEB2, ZFAND5, ZFAT, ZFHX4, ZFP1, ZFP14, ZFP36, ZFPM2, ZFR, ZFX, ZHX1, ZIC3, ZKSCAN8, ZMYM4, ZNF10, ZNF106, ZNF117, ZNF148, ZNF182, ZNF208, ZNF213, ZNF217, ZNF229, ZNF236, ZNF250, ZNF257, ZNF26, ZNF260, ZNF267, ZNF273, ZNF274, ZNF280B, ZNF280C, ZNF292, ZNF300, ZNF302, ZNF304, ZNF320, ZNF326, ZNF33A, ZNF362, ZNF365, ZNF395, ZNF420, ZNF423, ZNF445, ZNF470, ZNF480, ZNF483, ZNF507, ZNF510, ZNF514, ZNF518A, ZNF529, ZNF536, ZNF547, ZNF548, ZNF557, ZNF562, ZNF566, ZNF567, ZNF568, ZNF577, ZNF585A, ZNF605, ZNF614, ZNF621, ZNF652, ZNF655, ZNF660, ZNF662, ZNF667, ZNF692, ZNF697, ZNF706, ZNF708, ZNF711, ZNF721, ZNF770, ZNF771, ZNF80, ZNF81, ZNF831, ZRANB1, ZRANB2, ZRANB3, ZSCAN2, ZSCAN20, ZSCAN25, ZSCAN29, ZSWIM7
Column: 1471-2164-14-184-S4.xls-miR-200b-3p_targets-SEC23A

Paper: PMC3610249 (part 2 of 3)
